Paper: PMC3967965
Source: Rummagene, which extracts columns of genes from supplementary tables. Genes are given as human symbols even where the study used another organism, and not in the table's order.

Column: pgen.1004263.s004.xls-Sheet1-GENCODE_gene
Caption: miRNA binding sites, and 146 sites overlapping with both features (0.05%) (Fig. S3A and **Table S1**)  Results of intersected genome-wide transcription factor binding with medium conserved miRcode predicted miRNA binding sites and GWAS SNPs.(XLS)  Click here for additional data file
Genes (97): ACAD10, ACAT2, ADGRG5, ALDH7A1, APOBEC4, ARHGAP27, ARPC5, ATP2B4, BMAL1, BPTF, BRD2, BRWD1, BTNL2, CBS, CD164, CLDN23, COA5, COL4A4, CTSH, CUTC, CYP2W1, DERL3, DLST, DNAAF1, DOCK2, DPEP2, ELL2, ERAP1, EXOC3L4, FAIM2, FAM8A1, FANCI, FERMT2, FGFRL1, GATAD2B, GP6, GTF2H1, GTF2H4, HAGHL, HBS1L, HLA-C, HLA-DPA1, HLA-DRA, HOXB2, HSD3B7, HSPA1B, IDI2, IKZF1, IL18RAP, IL7R, ITIH4, ITLN1, JMJD4, KLHL26, LIME1, MAN2A2, MAT2A, MDC1, MED24, MICA, MLPH, MLXIPL, MYRF, NGEF, NLRC5, NT5C2, ORC3, OTUD7B, PDLIM5, PGD, PIGQ, PLEKHA1, POLR1D, PPP1R14B, PPP1R3B, PSCA, RPN1, RTEL1, SCN4A, SPATA2, ST6GAL1, TAPBPL, TCF21, TF, TIMMDC1, TMEM243, TP53BP1, TP73, TSACC, TSEN2, TSLP, TUBB, ZBTB38, ZGPAT, ZMIZ1, ZNF202, ZNF646
